Gene lists read by software from the paper's tables and supplementary files (Rummagene). Names were converted to human gene symbols, whatever the organism studied; row order is not kept.

Genes (8): MLH1, PTEN, MSH2, MSH6, BRCA2, FLCN, BRCA1, APC
Column: humu0035-0434.pdf-2-Gene; humu0035-0434.nxml--Gene
Caption: our local pipeline running on a unix server with a large attached storage array (Fig.**1**)  A Summary of Known Deletion and Insertion Variants in the Phase 1 Hereditary Cancer SamplesBRCA1MLH1BRCA2MSH2APCFLCNPTENMSH6

Genes (36): RAD51C, TP53, MSH6, CDKN2A, MSH2, FLCN, RAD51, CDH1, PDGFRA, BRCA1, ATM, BRCA2, MUTYH, BMPR1A, PMS1, NBN, BRIP1, STK11, MRE11, CDK4, PALB2, RAD51D, EPCAM, BLM, PTEN, BARD1, APC, AXIN2, KIT, RAD50, MLH1, SMAD4, MET, FANCD2, FH, CHEK2
Column: humu0035-0434-SD1.pdf-0-HGNC_gene
Caption: Table S1. List of genes, their location and the number of exons targeted by the custom hybridization enrichment design for hereditary cancerTable S2. List of known genes, their locations and the number of target intervals screened by targeted analysis of primary ciliary dyskinesia patientsTable S3. The reduction in variant count in PCD patients after filtering using AgileExomeFilterTable S4. The per lane run metrics for each pool of sequenced librariesTable S5. The four target regions for which coverage was <50X across both phase 1 and 2 samplesTable S6. The percentage of each target interval covered to ≥30X averaged across each geneTable S7. Likely pathogenic variants identified in hereditary cancer phase 2 casesTable S8. Likely pathogenic variants identified in PCD familiesFigure S1. The percentage of reads sequenced per sample for each pool of sequenced libraries. Pools 1-6 are hereditary cancer phase 1 samples (n=10 samples per pool). Pools 7-10 are hereditary cancer phase 2 samples (n=12 samples per pool). Pools 11 & 12 are PCD samples (n=4 samples per pool). Pools 13-16 are PCD samples (n=6 samples per pool).Figure S2. The percentage of reads sequenced per sample that were identified as PCR duplicates for the hereditary cancer samples.Figure S3. The total number of reads mapped to the target region increases linearly with the total number of aligned reads following duplicate removal shown for the hereditary cancer samples

Genes (18): DNAAF2, DNAAF3, ODAD1, HYDIN, DNAAF5, CCDC39, DNAAF1, DNAI1, DNAL1, CCDC40, NME8, RSPH4A, RSPH9, DNAI2, DNAAF11, DNAH5, DNAAF19, DNAH11
Column: humu0035-0434-SD1.pdf-1-HGNC_gene

Genes (17): RSPH9, DNAAF19, DNAAF2, DNAAF11, DNAI2, DNAAF3, ODAD1, RSPH4A, NME8, DNAH11, DNAI1, DNAAF1, DNAL1, HYDIN, DNAH5, DNAAF5, CCDC40
Column: humu0035-0434-SD1.pdf-4-CCDC39

Paper: PMC4285299
